Paper: PMC7318501
Gene lists read by software from the paper's tables and supplementary files (Rummagene). Names were converted to human gene symbols, whatever the organism studied; row order is not kept.

Column: 12885_2020_6752_MOESM4_ESM.docx-4-Antigen
Caption: OV-90 and COV504 and one platinum-resistant cell line (A2780Cis). OV-90 cells were grown in **1**  Additional file 4: Table S1. Table showing details of cell lines and reagents used in the study. Table S2. Table showing details of drugs used in the study. Table S3. Table showing details of Kits and Reagents used in the study. Table S4A: Table showing details of primary antibodies used. Table S4B: Table showing details of secondary antibodies used. Table S5. IC50 values (in μM) of EMCA cell lines. Table S6. Concentrations (in μM) of the drugs used for the experiments in OVCA cell lines
Genes (6): ABCG2 CCN2 CDK2 CDK20 GAPDH YAP1
